Paper: PMC3728264
Source: Rummagene, which extracts columns of genes from supplementary tables. Genes are given as human symbols even where the study used another organism, and not in the table's order.

Column: 1755-8794-6-25.nxml--Name_of_Gene
Caption: ratio between the samples in cluster A and those in cluster B at each **2**  List of 40 genes that have CNAs significantly different between clusters A and BDMDAPC*KITSMAD9*RANGDF5**ETS1CDH18ATP9BPBX4*RAB39BNF1IL5**EPHA7ITGB8*RAB9ARPS6KC1**EPHA5DLX2**SPI1STK3NKX2-8**EPHB2ATP10B*RAB37KRT33BINSRATP8A2KIAA1804**ETV6ZFHX3ROR1ATP2B2MEN1CDH2**EPHA10*TERTATP13A2**TRIO
Genes (24): ATP10B, MEN1, APC, NKX2-8, SMAD9, ATP9B, DMD, KRT33B, ROR1, IL5, CDH2, RPS6KC1, GDF5, PBX4, INSR, ATP2B2, ATP13A2, ZFHX3, ATP8A2, NF1, ITGB8, DLX2, CDH18, STK3
